Paper: PMC9123658
Gene lists read by software from the paper's tables and supplementary files (Rummagene). Names were converted to human gene symbols, whatever the organism studied; row order is not kept.

Column: 13567_2022_1056_MOESM4_ESM.xlsx-upregulated_miRNAs-Target_gene
Caption: obtained predictive data was compared with a gene expression dataset from a previous study [**4**]  Additional file 4. miRNA target gene list generated from differentially expressed miRNA and genes in porcine ileum after S. Typhimurium infection at 2 dpi. miRNA targets were selected using the miRNA target database miRTarbase (release 6.0) and TargetScan (release 7.0)
Genes (106): GLUL, TGM2, TMC5, CXCL2, SLC7A11, RHOB, CA7, TBX3, NRXN3, DDX3X, PCSK5, TNC, GBA2, MAP7, ATP6V1B2, GRHPR, SLC4A4, DOCK9, PRKAA2, RABGAP1L, STAT1, YWHAZ, MARCKS, DLGAP2, SERPINE1, YAP1, SOAT1, PSEN1, SLC19A3, NFIA, FAF1, TM4SF5, GLS, METAP1, MYOF, ROR1, CCL2, STYX, TENT4B, TLR4, TBC1D5, PRKCA, TRAM1, INHBB, RAB10, SULF1, CLTC, GPD2, ENPEP, SLC31A1, PTGS2, MME, ACSL3, ENPP6, GRN, CORO1C, NRP2, SLC1A1, SH3BGRL, LFNG, MAF, TLR2, TLNRD1, CAPN5, SYT1, CDH1, ATP6V1A, ITM2C, PRLR, ABCB1, RIMS2, PCDH9, TTC3, MYO6, IGF1, CPT1A, EXT1, TIMP3, CA12, AMN, ADAM12, FBXL4, FZD4, IGFBP7, HMGCS1, RASD2, ERBIN, PALMD, INSIG1, CDS1, CNN3, IL6, AKAP11, DR1, SRGAP2, TLK1, SLC6A6, KCTD12, XYLT1, PGD, ZDHHC7, STAT3, SLC16A10, EPB41L3, SYT13, CXCL12

Column: 13567_2022_1056_MOESM4_ESM.xlsx-downregulated_miRNAs-Target_gene
Genes (127): PPFIBP1, CD163, NFIA, GNS, ANXA5, CYP1B1, RHOB, DOCK7, MSN, ATP6V1B2, PAPOLA, SLCO2A1, HIP1, PRKAR2B, ERBIN, F13A1, HK1, JAK2, LFNG, CD44, CPT1A, DDX3X, STYX, ETV6, AKAP11, ANGPT2, YWHAZ, MAP7, TMOD3, NRP2, TBC1D5, JUNB, ITGAV, BACE2, TNFRSF1B, RGS5, GLUL, KCTD12, PCNX1, PPL, CTSS, STXBP1, PRKAA2, TNFAIP6, PPIF, WARS1, KCNS1, AKT3, SULF1, CELSR1, ANTXR2, CALU, PROX1, LGALS1, PTPRM, CNN3, TLR4, IDH2, COTL1, ATP1B3, RIMS2, ENC1, ATRN, JUN, SOAT1, MAP3K8, DUOX2, TRAM1, FAF1, SESTD1, ACSL5, FSCN1, LTBP2, CEBPD, METAP1, TPM1, PLRG1, LAMC1, TJP1, FZD4, KIF3A, SOD2, FOXA1, DLG5, HIF1A, SLC7A11, DR1, DOCK9, IL1R1, NUP133, MCAM, STX11, ENPP6, CLYBL, DLGAP2, VLDLR, PHLDA1, PSTPIP2, YAP1, RASD2, FLNB, CXCL12, RAB10, AGTRAP, ITGA5, PLXDC2, CHORDC1, CORO1C, CCR1, KHDRBS3, E2F7, PLPP3, RGL1, EMILIN2, SLC22A3, DPYSL3, KCNH1, TM9SF4, FOS, GUCY1A1, ATP6V1A, FCHSD2, OPHN1, SERPINE1, MARCKS, STAT1, SH3BGRL
